Paper: PMC4752797
Gene lists read by software from the paper's tables and supplementary files (Rummagene). Names were converted to human gene symbols, whatever the organism studied; row order is not kept.

Column: 13578_2016_Article_78.nxml--Gene_name
Caption: Subsequently, **1**  Analysed genes and information about sequences of primers, product size and used probes for real-time PCRGAPDHACANCOL1A1COL2A1FABP4
Genes (5): GAPDH, COL1A1, COL2A1, ACAN, FABP4
